Paper: PMC9947833
Gene lists read by software from the paper's tables and supplementary files (Rummagene). Names were converted to human gene symbols, whatever the organism studied; row order is not kept.

Column: fonc-13-1072941.nxml--Genes
Caption: (SEL1L3) was low hazard gene, and all these genes were up-regulated DE genes ( **Table 2**)  Five prognostic oxygen-metabolic genesFLRT2ATP6V0E2ODC1SEL1L3VDR
Genes (5): ATP6V0E2 FLRT2 ODC1 SEL1L3 VDR
